Paper: PMC4747472
Gene lists read by software from the paper's tables and supplementary files (Rummagene). Names were converted to human gene symbols, whatever the organism studied; row order is not kept.

Column: pone.0148912.s002.docx-0-Unnamed_0
Caption: pairs of chimeric single guide RNAs (sgRNAs) as previously described [7]. Briefly, sgRNA oligos (**S1 Table**)  ESR1 sgRNA sequence and primers for real-time PCR.(DOCX)  Click here for additional data file
Genes (7): CDK4, CAD, SRD5A1, AREG, PGR, HES1, PAEP
